Paper: PMC5746464
Source: Rummagene, which extracts columns of genes from supplementary tables. Genes are given as human symbols even where the study used another organism, and not in the table's order.

Column: v1.xml-TABLE_1-RBP
Genes (16): STAU2 LIN28A APC ELAVL1 PIWIL1 MAGOH PTBP2 TRA2B NOVA2 EIF4A3 RBFOX1 FMR1 PTBP1 EIF4G1 RBM8A UNK
